Paper: PMC12634426
Gene lists read by software from the paper's tables and supplementary files (Rummagene). Names were converted to human gene symbols, whatever the organism studied; row order is not kept.

Column: 41375_2025_Article_2755.nxml-Table_2-Gene_symbol
Genes (7): BCL3, CD79B, TIGIT, BCL2L11, LYN, LAG3, BTK

Column: 41375_2025_2755_MOESM3_ESM.xlsx-Supplementary_Table_S1-Table_S1_Primers_used_for_RT-qPCR
Genes (10): PTPN6, LAG3, BCL3, BTK, GAPDH, BCL2L11, TIGIT, NFKBIA, MDM2, LYN
